Source: Rummagene, which extracts columns of genes from supplementary tables. Genes are given as human symbols even where the study used another organism, and not in the table's order.

Genes (1277): DCXR, DLAT, PPIH, DUSP23, LRRC32, UQCRFS1, MSN, ELMO1, EIF3D, FGB, PDIA3, NAPRT, LRRFIP1, UCHL3, CYB5R3, L3HYPDH, NAPG, PTPRC, CPNE1, STAT5B, DOCK5, ALOX12, HDHD2, DNAJA2, TRPC6, DNM1, APOE, TP53I3, ABCC1, PSMC2, NNT, DDX1, CAST, VCP, CD109, DUSP3, GSTM5, DGKA, AMPD2, YWHAQ, FIBP, ANXA1, SRGN, RABEP1, SH3BGRL3, YWHAH, PARK7, SBDS, DNAJB2, ARL8B, KLC1, FGD4, SPTB, MAP3K5, TRIM25, HPX, TGFB1I1, SUGT1, NCKAP1L, EPHX2, CFI, ALDH16A1, MCTS1, CAVIN2, SNX2, UBA3, TFG, ACAT2, TTC7B, SEPTIN11, RAB2B, PLEKHO2, ZMPSTE24, RHEB, RAP2B, CCT3, MPIG6B, A1BG, THBS1, SERBP1, FUT8, AP1S1, CAMK1, PSMC1, ITGA6, DCD, NAP1L4, PPP1R21, ZZEF1, ATP5F1A, GMPPB, ROCK1, PRKG1, OSBPL8, AMBP, ITGB1, COTL1, SLC25A11, PYGL, AP1S2, P3H1, HARS1, PGRMC1, GNAZ, PDAP1, EML3, RAB6A, EIF2S1, EIF6, FN3K, DCTN4, PPP2R1A, NID1, KSR1, HBB, ABCC4, PARVB, MDH1, TOMM70, OXCT1, YWHAG, MAPK1, S100A4, MOGS, ACADSB, SERPINA1, YWHAZ, RASGRP2, XPO7, LPP, APOA2, CASP3, VPS4B, MICAL1, PTPN12, ADH5, GRB2, TTR, SORD, WASF3, CAP1, RAB3C, CBR1, SKIC3, TUBA8, UQCRB, ADSL, SPTAN1, APOOL, BLMH, NPEPPS, AKR1B1, PCBP1, SNAP29, COMMD5, CASS4, NRBP1, APOA4, TST, PEF1, CMIP, MAGED2, MPST, ANXA5, BMP2K, ARCN1, NCKAP1, RPN2, SERPINE2, GOT2, ATP2A3, COPS5, IPO5, CYFIP1, HSPH1, CSRP1, COX5A, TMED10, GP9, GGCT, PHB2, PAK2, CLTB, DDT, IRGQ, LAP3, COMT, DGLUCY, USP5, COPS6, GP1BA, ORM1, MAP2K1, PGM2, SNX12, STRAP, PAFAH1B1, CHMP4B, ATP6V1F, RAP1A, ARPC4, PDLIM5, JPT2, STAM, PFDN1, MAP4, WDR37, CLTA, PDHX, CNP, IDH1, MSRA, EPS15L1, LONP1, BLVRA, BAX, RAB37, NIPSNAP3A, GCLM, HEBP2, KRT10, GUCY1A1, TUFM, SLAIN2, PCYOX1L, PAXX, SEPTIN7, GDI2, CAPZA2, TMX3, TBC1D15, SNX6, HSD17B10, CYTH2, RABL6, PPM1A, APMAP, PGAM5, PLEK, RAN, MYCBP, HP, PECAM1, PRKACA, PSMA1, MTMR12, LRRFIP2, RENBP, HNRNPK, HMGCL, IPO9, SULT1A3, SIRT2, ABHD10, AKR1A1, PDCD10, PSMA7, PSMA5, CMTM5, PPIA, ACTN1, STRN, FLOT1, TUBB, PSMB7, PRPSAP2, TWF2, STK24, ACO2, SEC23IP, GDI1, NECAP2, PSMD14, STX4, MTSS1, DNAJC7, IST1, PRKAR2B, AP3D1, SCARF1, UBA5, PRDX4, RAB8A, COPG1, FAH, TPT1, G6PD, RGS19, ARAP1, LPCAT3, CLINT1, TAOK3, GNAI2, GAK, ACADS, VCL, MYL9, ITGA2, NCKIPSD, IRAG1, VAMP7, SOD1, DOK2, ALAD, ITPRID2, EMC2, AGPAT1, CLIP2, PRKAR2A, ACAA1, TSC22D4, PSMA3, ARHGDIB, PTPN11, HAGH, PRMT5, ATP6V1C1, IQGAP2, CIAO2A, UBL4A, STON2, VAV1, ATE1, SLC25A3, ATP6V1E1, VAPA, VIL1, LAMTOR2, SH3BGRL, ASAP1, EIF4B, PLPBP, CCL5, NUTF2, MYO5A, VPS52, PPP5C, RAB14, EML4, ARHGAP1, ALG5, SCCPDH, SELP, ACP1, HADH, PPA2, STAT5A, FDPS, RAB5C, EHHADH, SRI, RARRES2, ARF5, PRDX1, PSMB3, CCNY, S100A9, ACAT1, SERPING1, UBE2M, NAE1, VPS25, UBA7, PTK2, PARD3, PTGS1, MAPK14, PPA1, ATG3, ASL, COPG2, ANXA3, PLCG2, STMN1, UBAC2, AGT, RELCH, C1QBP, TAGLN2, DNAJB1, MFSD6, SLK, IPO7, DIABLO, CUL5, NDUFS5, METAP1, ME1, WDR1, EIF2S3, GLB1, ATP5F1D, ATP5MG, APP, PDIA4, PPCS, ARPC1B, VIPAS39, WBP2, DECR1, UFD1, SPCS3, STX12, PDHB, PFKL, ACTR10, KPNB1, FGA, IARS1, PTPRA, GAPDH, UBE2N, TBCA, STX11, PAFAH1B2, PCCB, CAPNS1, MYO1C, WIPF1, CNDP2, PRPS1, PDK1, SUSD1, FADD, STX7, LGALS1, ATXN10, CORO1C, AP3B1, NSF, DERA, STXBP2, NCLN, MAPRE1, CRKL, GSTK1, SQOR, LAMB1, RDH11, CRYZ, SDHB, CNST, TOR4A, HACD4, PSMA4, PLCB2, LYPLA1, STRN3, RAB1B, ACO1, ESYT1, SCFD1, TRAF2, STK26, TGFBI, CDC42BPB, LIMA1, MTHFD1, ARHGAP18, RAP1GAP2, PGLS, SIAE, TNIK, TSN, CYRIB, FKBP15, UMPS, SERPINC1, HSD17B4, DOCK8, ANKMY2, LRRC59, ERP29, EXOC3, CANX, PSMB2, TAB1, MPRIP, ERP44, DNAJC13, AARS1, C1orf198, SERPINB6, NUDT5, STAT1, CP, DLST, CKAP5, GBE1, PFDN2, PPP3CA, RAB8B, UFC1, PDHA1, TMEM263, HK1, TPP2, MTPN, MVP, F11R, VPS28, M6PR, PRPS2, CTPS1, NCEH1, LARS1, DOK1, AK2, APOH, CA2, GP1BB, SERPINA3, ARPC5, FCER1G, FAM3C, FABP5, ROCK2, STXBP3, TGFB1, PTTG1IP, F2, SURF1, HOOK3, LAMP1, DAB2, VPS29, ADAM10, AIFM1, PLAA, RNASEL, EXOC4, TOM1L2, PSMD6, RIC8A, TBC1D13, PTPN7, CAPZA1, PKHD1L1, EIF4A1, HINT2, VPS35, NLRX1, BAG6, FKBP1A, PSMD13, CD47, EEF1G, CFL1, CZIB, SOD2, BPNT1, ITPR2, NDUFV2, UBE2V1, HUWE1, STK4, ANO6, PFDN5, CUTA, CTSW, CS, MYO18A, TPM2, PSMA2, OTUB1, PSMC3, UNC13D, GALT, STOM, SERPINB1, PICALM, PDE3A, VAMP8, SH3PXD2B, MBLAC2, FNBP1L, DBN1, ITGA2B, INPP4B, XPNPEP1, ANXA7, CCT7, CLCN4, HSP90AB1, RPN1, DCPH1, SCP2, RGS18, ESD, CCS, LMNA, SAR1A, TANGO2, CA13, ARL6IP5, GPSM3, PPME1, NUDT2, PTPA, PIN1, MCU, ELOB, CHMP1B, DNAJC3, UFL1, GRHPR, ITIH1, SFXN1, UQCRC1, TTC27, SNAP23, PSMB4, GTPBP2, FGD3, PRKCQ, GLO1, WASF2, RSU1, MTHFS, PHB1, SPTBN1, MCCC2, SYK, TUBB1, PURA, NID2, C7, TBC1D23, CYB5R1, SEPTIN9, MYLK, ERBIN, ACTR3, CPT2, MDH2, LMAN1, PRKCA, ATP5PO, HBD, C1orf116, AHSA1, GNB1, C2CD5, DNM1L, UBE2O, HINT1, P4HB, GLRX5, VWA5A, PPBP, EPB41, UGP2, DHRS7B, ALDH18A1, ERAP1, NEK9, DLD, CDC50A, PGAM1, GPX4, TLN1, ARPC3, GPD2, GC, LAMTOR3, AP1M1, CNN2, LZIC, GNAI3, RAB21, OGDH, SSBP1, CDC42, CARS1, LIMS1, PTK2B, PDIA5, PSMB6, GP6, UBA6, PSMC5, NEXN, CDC37, RDX, FRMD4B, UBXN1, ENSA, TIMCC, PSMD10, CYCS, EIF5, OXSR1, CAB39, CSNK2A2, TCP1, ATP6V1A, PPP1CA, NRGN, DAZAP1, ATL3, DMTN, CD84, COPS4, GRAP2, COPS2, LY6G6F, TXN, FLOT2, TNS1, TF, ENO1, RALB, CSK, GPX1, AK1, MAP2K3, PCBP2, INPP5A, OGA, ME2, RAB30, RASA3, TMEM63A, BANK1, HSPA9, EIF2B1, BICD2, DCTN2, GRIPAP1, MYL6, UBXN6, SEC61B, GNB2, BCL2L13, YWHAB, GMFG, ATP5IF1, LASP1, GLOD4, COASY, MT-CO2, PLG, RAB4A, ACTR1A, PF4, UCHL5, AP1G1, GOLGB1, DUT, FYB1, ALDOA, AFG3L2, ARFGEF1, EEF1B2, DOCK10, ETFA, PYGB, LMAN2, GALK1, EIF3K, AGPS, ADRA2A, PPP1R12A, YKT6, DNPEP, RAD23B, AK3, EXOC8, VIM, MEAK7, CALU, PCMT1, C9, CORO1B, KPNA6, PBDC1, DPP7, UBE2K, UBE2V2, HYI, DCTN3, AKAP19, GSN, COPE, ATP6V0A2, NDUFS1, DTYMK, TBXAS1, TPST2, TRIM58, PLXNB2, STUM, PSMD9, IDH3A, RAB38, AP1B1, APRT, UBE2L3, SNX3, FGG, CCT2, PFKP, UBR4, IDH2, HSPE1, ATP2A2, PTPN18, DDB1, SPTLC1, LRRC8D, AKT2, CLIC1, ABCD1, LGALSL, ARHGEF7, TMT1A, KIF2A, ALDH4A1, ANXA11, PRDX2, TPD52, LRRC40, SDC4, KPNA3, CCDC22, MESD, MAOB, TPM1, FTH1, GNG5, ATP8A1, BID, ATP6V0D1, NAPA, DENR, RAB10, TJP2, YARS1, GLUD1, KIF13B, FAF1, CSNK2B, LRRC47, VDAC2, TMSB4X, SLC25A13, TMBIM1, WAS, EHD4, ADCY6, OPA1, OSTF1, OLA1, CASP6, SYTL4, RAB7A, GP5, RAB2A, EMC8, APOA1, TKT, APOC3, USP15, MTM1, SFXN3, VDAC3, RAB5B, NSFL1C, ENDOD1, A2M, CORO1A, GANAB, AP3M1, PLXNB3, TPD52L2, CDV3, KRT14, CHP1, ORM2, SCAMP2, STK38, ZNF185, RIPOR3, PGM1, SEPTIN6, RAB27B, HLA-A, TLN2, ABI1, PCCA, ITIH4, NUDT3, ARHGAP17, ECE1, RUFY1, ETFB, ARF6, MGLL, HSPA4, GSTO1, PITPNB, ATP6V1H, PSMB1, SRC, PSMD11, EXOC3L4, TRIP10, RGS10, LRPPRC, VBP1, EFR3A, COPA, CHMP6, CCT6A, STK39, PLEKHF2, PSMD8, GPI, CPPED1, GLS, IMMT, PDCD6, SLC25A1, CIB1, RAPGEF2, PTPN6, AZGP1, COX6C, FARSB, LTBP1, NHLRC2, SMAP1, NRAS, TUBB6, MAN1A1, PRDX3, USP9X, FHOD1, ANK1, CAPZB, GSPT1, NDUFB10, APPL1, DNAJB11, ITPA, PGK1, CCT5, RARS1, HCLS1, CHMP2A, CCDC43, CLIC4, ARHGEF2, ATP5F1C, AP2B1, MAN2A2, UGGT1, HSPA8, NME1, TSG101, TIMM44, ARSA, DCTN1, ICAM2, PPP3R1, SNTB1, CALD1, PSMA6, ANKS1A, PDLIM7, YWHAE, KRT1, UTRN, GET3, PLS3, DTD1, TALDO1, ATP2C1, CDKN2D, GORASP2, HEXB, SLFN14, MTCH2, HEBP1, C3, ITGB3, TRAPPC3, PTRHD1, DPP3, RAB1A, PSMD5, WDR44, GNA13, PRKCD, SUCLA2, VTN, STT3B, ATP6V1D, SLC27A4, IRAK4, GSTM3, PFDN4, BZW2, SLC2A3, RAB9A, GATD3, SKAP2, ECM1, SGTA, PSME2, BAG5, GLRX3, DNM2, SPARC, COX5B, ACTR2, DAAM1, TPP1, VPS13C, ETF1, LDHB, EMD, TPI1, SEC22B, ACADVL, CAPN1, CDS2, RHOA, ITGB5, PSMC4, CAMK2D, VPS16, FAM114A2, COPB2, FHL1, DAG1, PACSIN2, STOML2, FHIP2A, HRG, CIRBP, NDUFA9, SEPTIN5, RABGAP1, GSS, GOT1, HSPB1, SERPINF1, RANBP1, MOB4, GSR, ANXA4, DSTN, APOB, EIF4G3, HECTD3, LYPLAL1, TREML1, ATP5PD, EIF4G2, B2M, BKGD, ZC3HAV1, PSMD2, STRN4, LDHA, PITHD1, EPN1, PSMB9, ACLY, EGF, ATP6V1G1, UBA1, SUCLG2, KIAA0513, GUCY1B1, GSTP1, NENF, VPS37B, AP2M1, SLMAP, ALB, CALR, RHOF, PREP, UPF1, PRDX6, PSMD3, GART, PSMD12, ENO2, TPM3, STX16, ILK, CD2AP, SNCA, RAB32, ACOX1, PRRC1, CAT, EHBP1L1, LAMC1, XYLT2, IMPA1, EIF4E, KRT5, CAND1, UROD, ACADM, SND1, TAOK1, VTA1, HPCAL1, ESYT2, ATP5PB, PGP, WASHC4, CHID1, MAP1A, PYM1, PSMF1, HADHA, ZYX, VAV3, NUDC, SUCLG1, FH, ITIH2, CDK5RAP3, AGFG1, SHOC2, DCUN1D1, HSPD1, RAB5A, NDUFS4, SAMD14, PSMD1, TMX1, TNPO1, CD36, PRKACB, MINDY1, CRLF3, ATP1A1, F5, NPLOC4, UQCRC2, RAB18, LRRC57, ARPC2, RAP1GDS1, HADHB, PA2G4, CYC1, ISOC1, SLC44A1, IKBKB, SMS, TOLLIP, NDUFS3, TYMP, ECHS1, EIF4G1, NACA, PCK2, RTN1, PDCD6IP, TMOD3, RP2, TUBA4A, RAB6B, LCP2, DCTD, SEC23A, VDAC1, PRKAR1B, COXFA4, VASP, PGRMC2, SEC24C, TARS1, PACS1, ECI1, COPB1, MMRN1, SLC25A5, SH3GLB2, EHD1, SKP1, ARL3, CRK, FLNA, MAVS, ARHGAP4, PRTFDC1, CRAT, TMEM9, ARHGDIA, PIK3CG, MAPKAPK2, DDAH2, NQO2, PLCB3, PCYT2, STIM1, CCN2, NT5C3A, KRT9, TKFC, PPP1R3E, MPP1, PSTPIP2, DHRS7, VPS26B, EFNB1, TXNRD1, PLEC, USP14, FKBP3, RBPMS2, USP47, LETM1, STIP1, SHMT2, ALDH6A1, PURB, CAD, CRACD, PAICS, ADSS2, RILPL2, ITPKB, PTPN1, DOK3, GMPPA, ITPR1, SRPRA, LYPLA2, IVD, FYN, SSH3, AP2A1, PPIF, GATM, MYH9, ABHD14B, CD9, ARMC8, PFN1, MYO9B, COPS8, ADPRH, RAC2, LAMP2, DYNLL2, TMEM40, PDLIM1, BZW1, VPS4A, ACTN4, ECH1, LRBA, PRKAG1, RGS6, CALCOCO1, HPRT1, ASAP2, TMED7, TPM4, GIT1, VPS13A, RTN2, MBP, GOLGA2, EIF5A, KIF5B, LAMA4
Column: 41598_2020_68379_MOESM1_ESM.xlsx-C1_P1_Global_proteome-Gene
Caption: 3,917 (C2, P2,6), 3,859 (C3, P3,4), and 1,957 (C4, P7) unique proteins (Suppl. Datafile **S1**)  Datafile S1

Genes (1155): ABL2, SF1, TSN, C1orf198, MAPKBP1, LYN, RGS19, FCER1G, PIP4P2, RALBP1, OSBP, MAP3K5, SLA, CAMK2G, MINDY2, HDAC4, TPD52L2, BCL10, PPP1R18, MARK3, LENG1, G3BP2, ANK1, TMEM134, GPI, SELP, SNTB2, ARHGEF12, RAB27B, TNFAIP3, DBNL, PURA, ORAI1, LARP1, NCKAP5L, FYB1, PCNP, VCL, MAGED2, PFKP, SPRY2, ESYT2, ARHGAP25, DCTN2, ITPRID2, TPI1, FNBP1L, PI4KB, UBE4B, SGTA, C16orf54, CALD1, MINK1, PKN1, VPS51, BAG6, PARD3, CASKIN2, APBA2, PRPSAP2, WDR62, ZNRF2, STON2, NEK1, LSR, LYSMD2, RAB11FIP3, NFX1, RB1CC1, TMEM94, MAFG, SNX30, PARP4, ANO6, AKT1S1, CHMP2B, EEF1D, LSM12, SORT1, EEA1, EPS15L1, NPLOC4, PLEKHF2, OXR1, ATXN2L, ALAD, FRY, RASIP1, CD40, EIF4G1, SPRED2, SH2D4A, GAPDH, RABGEF1, SPECC1, HTT, MAP3K1, APBA3, STIP1, AGFG1, PRPSAP1, PPFIA1, FBXO4, RAB7A, ATP2A2, LRCH1, INF2, TMEM9, EPB41L3, TRPC6, ABCF1, RMDN3, PLEKHA5, BTK, M6PR, MAP2K2, STX7, CIAPIN1, FAM174C, EIF2S1, TFE3, JOSD1, SPIRE1, HYCC1, OSBPL6, DUSP28, EVA1B, ZFAND2B, TBC1D25, FHOD1, RETREG3, ARHGDIB, PLEKHG3, SND1, SYNJ1, PIK3CB, MAPK14, GTPBP1, ECE1, TBXA2R, EIF4H, TMEM184B, ECM2, SSH1, HTR2A, STAT5B, SFT2D2, ESYT1, IL16, PCBP2, AKR7A2, C2CD2L, RHBDF2, PI4KA, RBM12B, PSMA3, MYO18A, KCNA3, FRMD4B, COPA, PRKAB1, CCDC9, PPP1R3E, ANAPC1, ATXN2, NOAZFP, PPFIBP1, ALS2, ABLIM1, ZC3H12C, PATL1, SOS1, NAGK, SCARF1, ADAM17, MYCBP2, PPM1B, GPSM3, AP1S2, MAP3K7, ARAF, WDR20, ADAM22, TOM1L2, TMEM63B, TMCC2, ARFGAP2, TALDO1, MGMT, RASA1, PIP4P1, PPP2R5D, CLTA, SLA2, PSD3, SQOR, HDLBP, TRPM7, EIF2S2, USP5, GYS1, LAT2, SLC4A2, CDKL5, THRAP3, TBC1D14, REPS1, MMRN1, TSC2, PDIA6, C6orf47, IL17RA, TPM3, CNST, TTC7B, EPB41, TEX2, ARHGAP1, KANK2, ROCK2, PDZD8, TSG101, EEF1B2, EIF4ENIF1, ATP8A1, CARHSP1, ARHGAP6, STAT5A, NDE1, GFPT1, VDAC2, ALG3, NMT1, LPAR5, TJP2, LIMD1, APEH, RASGRP2, UBR4, GAPVD1, VAMP8, TOR1AIP1, MBP, FGD3, OTULIN, KIAA0930, DNAJC5, FAM117B, CPNE3, TNIK, OXSR1, TRIM3, DMWD, HECTD4, ZNF185, SCAMP3, JCAD, SYTL4, TTYH3, PFN1, ILK, DOK1, CFL1, MCTP1, PROSER2, GSN, LIMK1, DNAJB6, RGS18, RETREG2, SNX1, EIF3G, PEAR1, LRRC47, RIPK2, DENND2C, RASAL3, AFTPH, STIM1, EHBP1, IRAK4, UBXN7, PAK1, GNAQ, STRN4, ABI2, PIEZO1, PPP1R9B, PITPNM2, CSNK1G1, CDH10, MAVS, SV2A, TSC22D4, CLN6, PI4K2A, HPS4, CPEB4, STX16, UBL4A, MTMR3, CTTN, HNRNPK, PRICKLE2, DCP1A, APOL1, HYCC2, ITSN2, OPTN, TMEM163, PGM2, ANKRD28, VIPAS39, FKBP15, GBF1, DOCK11, STK38, ANKRD54, LYST, NHERF1, FERMT3, TULP4, CCNY, SKIC2, PARVB, ANKS1A, PEX14, TMEM245, AAK1, CDK16, TBC1D9B, CASS4, MIA2, MYLK, FCGR2A, SAV1, MPL, ITGA2B, FTH1, CLASP1, VPS4B, CEP170, OSTF1, RGL2, KPNA4, LY6G6F, SHROOM4, P2RX1, ARHGAP21, PAXX, CHMP3, INPP5D, PRKCD, GP1BA, SSH2, TXLNA, MICALL1, WASHC2A, CXorf38, FES, XPO1, DENR, THBS1, APOB, PHACTR3, CTNNA1, PSMD2, TACC3, PHKB, TDRP, PPP1R3D, CYFIP1, CLCN6, RTN1, ANKRD33B, STRIP1, STMN1, NCK1, PIK3R6, AGTRAP, PPIL4, SLC16A7, PAN3, JPT1, TOR4A, ASAP3, LRRFIP1, PPIF, WDR59, TMUB1, MTMR12, TC2N, CYLD, LIPE, F11R, TBC1D5, BCR, AKT2, CARD9, PHACTR2, PHACTR1, RBSN, TMOD3, PHLDB1, TRAFD1, CDIP1, LRCH4, SMCR8, PLA2G4A, TJAP1, CAD, VPS8, ESAM, ARHGEF7, PAK4, PRKAR1A, DOK3, NAP1L4, LYSMD3, TNRC6B, UBE2J1, PPIP5K1, GLCCI1, LATS2, PLG, ASAP2, DPYSL2, SPTB, SMAP2, AGAP2, MICALL2, CCM2, CAP1, STAT3, CAVIN2, STX11, DTD1, EIF5, SMG8, PTPRJ, DAP, NUMB, PRKG1, ARHGEF3, RASAL2, SERINC1, LEMD2, ARAP1, BET1L, ARHGEF17, IGFBP1, DCTN4, IKBKG, TRAPPC12, ADD3, AP1S1, DOCK8, GP1BB, PTGES3, STRN, BIN2, ARHGAP9, ZZEF1, AKAP19, ZFYVE19, GIGYF2, TANK, CBL, MTM1, TRIP10, VTI1B, PUM2, STUB1, PPIP5K2, FLNA, CDC23, TAGLN2, FEZ2, RILPL2, R3HDM1, NT5C, SQSTM1, FBXO42, CORO7, SEPTIN5, HUWE1, ARHGAP5, MTMR14, LARP1B, FYN, CMTM6, APPL2, UNC13D, STK11, MAPKAP1, CDC42BPA, PPP1R3F, COG5, PFKFB2, LRRC8A, MAP1S, SKAP2, OTUD5, G3BP1, RIPOR1, GDAP1, MAP4K2, PEA15, IL6ST, WNK1, RNF11, SSH3, CAPZB, HSP90AA1, MAP3K2, RICTOR, PGK1, SBF1, ITGB3, EIF3C, CYB5R3, SH3BP5L, BLOC1S4, RANBP1, OGFR, DENND4C, BORCS6, VDAC1, HDAC7, ACLY, WDR44, EML3, NSFL1C, CDKN1B, DENND4A, PFDN4, ATP7A, CALCOCO1, PDAP1, CTNND1, JAK3, SMIM1, ATG2B, CSNK1G3, ITPKB, PTPN6, L3MBTL1, ARHGEF18, LAMTOR1, GCSAML, UFD1, CEP250, INPPL1, PANK2, PAWR, BICD2, ZYX, KALRN, PGM2L1, RTN4, C3, STOML2, STARD3NL, DOCK5, RUFY1, SRC, TUBB1, HSP90AB1, BRAP, MFSD2B, TNS1, STK11IP, GRIPAP1, PABIR1, XPR1, NFATC1, ATG9A, GAS2L1, RPS6KB1, MAP1B, CDS2, ABCC4, WASHC2C, FHL1, LATS1, RGCC, KSR1, SMC3, PDLIM7, TEX14, DLGAP4, TPST2, TPM1, ZFPM1, EIF4EBP2, GRIP1, PPBP, TRIM25, PPP1R14A, C1orf116, PRKCQ, CLIP1, NEK9, EPS15, BLTP1, CANX, ANAPC4, SIK3, RIOK3, GMIP, RFFL, WASF2, DNAJC6, HAUS6, GAB3, SZRD1, ABCB6, PACS1, HEXIM2, CCNYL1, CLASP2, SEC22B, SEPTIN6, HDAC6, SAMD14, STX4, DNM1, PDCD4, NEXN, BCKDK, SEC16A, GDI2, NECAP2, SPAG9, LRRFIP2, ARHGAP18, STAT1, TACC1, KPNA6, ULK1, DMTN, ASMTL, CORO1A, DAAM1, MAP4K5, MPIG6B, OSBPL3, IRAG2, IGF2BP2, TRAPPC14, C1orf226, PGRMC2, GIPC3, ARFGAP1, MACF1, APOE, ABCC1, RPS6KA1, SLC2A13, RAP1GAP2, FBXL20, RABGAP1, PKN2, DOCK10, PTK2B, SH2B2, AKIRIN2, IRAK3, CCDC6, EIF4G2, SH3BP1, DNM1L, TLN1, F2R, EPN1, EFR3A, YOD1, PAK2, TNK2, MVB12B, F13A1, BIRC2, ERC1, PRKAR2A, SNX2, KLC4, RALGAPB, WRNIP1, VASP, CAMSAP1, TOM1, EHD1, MYO9B, PTPN12, SIPA1, TPD52, PRKAB2, ADD1, TGFB1I1, RPTOR, EIF2B5, SCRIB, PLEC, VPS26B, RNF223, NCOA7, PPP1R35, DOCK2, CTIF, MICAL1, MTCL1, PRKACB, STK4, MAP3K8, SHTN1, EIF4B, PTPRA, LRMDA, EXOC3L4, FRYL, DHX29, EXOC1, ARHGAP32, ZC3HAV1, VPS50, EMD, SH3PXD2A, BABAM1, MAPK1, BNIP2, GGA3, ACTR2, CDK17, LSP1, ARHGEF2, FCHO2, TRAF7, STK10, CD2AP, SERBP1, GSS, PIKFYVE, USP47, PKP2, PRKAA1, GSDMD, PCBP1, PRKCB, HACD3, AHSG, MICAL3, ISCA1, RIPOR3, TBC1D1, ARHGAP4, CCZ1B, SCAMP2, ENO1, PHACTR4, GRAP2, RASA3, PAG1, SMTN, SLAIN2, TMEM40, RENBP, IRAG1, PDLIM5, PARP10, MADD, DYNC1LI1, TTLL12, STK26, DNM3, SNTB1, MTMR6, PSMD1, F5, NBEAL2, TP53RK, REPS2, PSMD11, BET1, SYK, KRT1, FN1, GMPR2, CMIP, PRR5L, ASAP1, UCHL3, LDHA, MTSS2, MAPKAPK2, ATL1, APRT, PPP1R12C, MYH9, CDK14, HPS5, USP15, TUT7, CLCC1, PIP5K1B, SYNM, ARK2N, DDI2, TAB3, CEP83, STRN3, MINDY1, SHANK3, TAOK1, TBC1D10A, DBN1, PA2G4, NNT, C2CD5, PTGER4, KLC2, GIGYF1, RNF25, RGS10, SIPA1L1, SEPTIN7, IRS2, ARPC5L, ENSA, TEX264, SNAPIN, KIF3A, SEC31A, PECAM1, PRKCA, KAZN, WDR13, EIF4G3, PKM, TOM1L1, MSN, DBT, TMC8, MAP4K4, MAP1A, MAP3K4, PDE3A, MYCT1, WIPF1, UBAP2L, UBASH3B, EIF5B, OSBPL1A, ITIH2, ALDOA, PURB, KRT13, CCDC88A, CXCR4, AVPR1A, TMX1, DAB2, VCPIP1, ARPC3, MTMR10, DAPP1, ARHGAP35, RPS6KA3, PARP9, ATP11B, RNF34, SLK, RAB31, CD226, TOMM70, KIDINS220, DNPH1, SVIL, PLXDC2, YRDC, MAPRE2, RIPOR2, CDC42BPB, RAB12, IRF3, EFNB1, MYO18B, TBC1D15, PDHA1, ITPR1, SLC35H1, GORASP2, SPN, MTPN, RFTN1, PRRT3, FAM117A, RIC1, BANK1, DKC1, TELO2, FAM53C, CARMIL1, KPNA3, TAB2, NUDC, WAS, SLC2A3, PRKAR2B, RPS6KC1, HERC1, FLII, LSM14A, SNRK, PGM1, SH3KBP1, OSBPL11, TLN2, STOM, PRRC2C, SHC1, LDLRAP1, ATG13, IKBKB, BCAS3, PLEKHA7, OGA, ADRA2A, RAB8A, PSEN2, PLCB3, ELMO1, ROCK1, MPRIP, ARHGAP15, STXBP5, SNX29, ACIN1, SLC9A1, TMEM102, CLIP2, TBC1D10B, AKAP13, SPTAN1, ACAP2, ZDHHC14, SNCA, PCSK9, RAPGEF6, UBE2O, ARHGAP10, C19orf33, STX12, SGPP1, VAPB, SYNRG, EXOC7, MAP2K4, TMSB4X, ARRB1, TBC1D4, EBAG9, HSPD1, IQGAP2, IPCEF1, FMNL1, PTAFR, MFSD6, SKP1, HSPB1, AP3D1, MTDH, FIP1L1, CRTC2, NRBP1, PHKA2, AKAP10, SEMA4D, MIGA2, DOK2, SPATA2L, VPS13C, STK39, PCK2, STRIP2, GIT1, MKNK1, SLC16A3, PTPN18, LIMS1, USP20, GRB10, SELENOP, PTDSS2, SSR3, KPNA1, CSRP1, SNAP23, PACSIN2, NAPA, FGG, RSU1, SCYL2, CYTH2, SLC35D3, DIAPH1, ADCY6, WDR77, LAT, UBL7, FLCN, NFATC2, CUL4A, CRKL, MARK2, CDH6, PRRC2A, TCP1, PPME1, SLC20A2, LUZP1, CD84, RNF31, CTPS1, ERBIN, SLC12A2, CABLES1, TMEM87B, LSM1, MPP1, DDX3X, MTSS1, ZSWIM8, RAPGEF2, CCS, CAT, MAP4, KIF1B, FAM110A, ABLIM3, MEF2D, PSMA5, TMBIM1, TCP11L1, SOS2, R3HDM2, RASGRP3, PGAM1, SNX17, DUSP22, LIMA1, FGA, PDLIM1, MTMR2, PSMB10, MAP3K11, PLEKHO1, PALM2AKAP2, BCL2L13, SH3GL1, DMXL1, VAPA, PPP2R5A, SCAP, RELCH, RUBCN, LASP1, MTFR1L, ANKRD13D, PLXNB3, SPAST, MFF, HSPH1, CSNK1D, CEP131, PABIR2, SCFD1, KIF13B, NCKIPSD, SPTBN1, PCNX3, BACH1, EHBP1L1, PRKD2, CRACD, NCK2, RGS14, MYO5A, CLTC, LRBA, PSMF1, GOLGA4, PRDX6, YWHAZ, PGRMC1, CAPN1, DOCK7, WWP2, BRAF, ARFGEF1, AFAP1, ATAT1, PGM3, MAP7D3, NAP1L1, DGKH, MAST4, ABI1, CLDN3, LCP2, HCLS1, PPP6R3, VAMP4, EVL, JPT2, TESK2, GMPS, PLCG2, OSBPL7, PTPN7, USP24, CDC42EP3, IMPA1, VSIR, ADAM9, KLC1, AMPD2, DIP2B, CRTC3, PLEK, ARHGEF6, LMNA, GOLGB1, LGALSL, CLDN5, PPP1R12A, PLEKHO2, DGKG, WDR26, CIC, CLEC2L, USP14, WIPI2, RALGAPA1, STK3, DENND3, ATP2B1, N4BP1, F2RL3, TMEM87A, PACS2, ZDHHC5, TNC, PLCB2, ANKIB1, EIF2A
Column: 41598_2020_68379_MOESM1_ESM.xlsx-C1_P1_Phospo-proteome-Gene
Caption: 3,917 (C2, P2,6), 3,859 (C3, P3,4), and 1,957 (C4, P7) unique proteins (Suppl. Datafile **S1**)  Datafile S1

Paper: PMC7347634 (part 1 of 3)
